Gene lists read by software from the paper's tables and supplementary files (Rummagene). Names were converted to human gene symbols, whatever the organism studied; row order is not kept.

Genes (26): ACSL3, ACSL4, BDNF, CANX, CAV1, CD36, DUSP2, DUSP6, GHR, GK, IGF1, INSIG1, MAPK10, MRAS, NFKB1, NPY1R, RPL13, SDHD, SLC2A4, SLC6A1, SMURF2, SOD2, STAT3, TOP1, TRIM63, UBE2A
Column: pone.0098313.s001.docx-0-Gene_symbol
Caption: **Table S1**  Characteristics of gene-specific primers used for qRT-PCR validation of mRNA targets of differentially expressed miRNAs. (DOCX)  Click here for additional data file

Paper: PMC4029970
